Paper: PMC9208080
Source: Rummagene, which extracts columns of genes from supplementary tables. Genes are given as human symbols even where the study used another organism, and not in the table's order.

Column: MOL2-16-2367-s012.xlsx-Hoja1-Gene
Caption: both highly and lowly expressed circRNAs that could be related to lung cancer (Table **S3**)  Table S3. circRNA and mRNA candidates included in the nCounter panel  Click here for additional data file
Genes (79): AASDH, ACACA, ACP6, ADAM22, AHNAK, ANXA7, B4GALT2, BACH2, BANP, BNC2, C1GALT1, CCDC134, CCNB1, CHD1L, CHD2, CHD9, CHN1, CHST15, CLK1, COL11A1, CORO1C, CSPP1, DENND1B, DHCR24, DNA2, DRC4, DUS2, EPB41L2, FAM13B, FARSA, FOXP1, FUT8, GAPDH, GNA14, HIBADH, HIPK3, HOMER1, ITGAX, LIN54, LYPLAL1, MGA, MRPL19, MYBL1, NEDD4L, NOL6, NUP42, NUP98, PDE5A, PIK3C2B, PIK3R1, PMS1, PSD3, PSMC4, PTPRM, RANGAP1, RDH11, RHD, RPLP0, RUNX1, RUSC2, SEMA5A, SF3A1, SLC8A1, SMAD2, SMARCA5, SND1, SNX25, SOX13, TASP1, TMEM39B, TUT7, TXNDC11, UBB, UBXN7, UHRF1, USP3, VRK1, YWHAZ, ZFR
